Paper: PMC11953252
Source: Rummagene, which extracts columns of genes from supplementary tables. Genes are given as human symbols even where the study used another organism, and not in the table's order.

Column: 41598_2025_Article_95456.nxml-Table_2-Gene
Genes (8): ECPAS, INTS1, KIAA0513, NBPF1, NDUFB11, NOTCH1, PRMT8, SSR2

Column: 41598_2025_Article_95456.nxml-Table_3-Gene
Genes (34): ACSM1, B4GALNT4, CACNA1I, CANX, CATSPER1, CBLB, CNTNAP1, CTF1, DECR1, DLGAP1, DYNLT5, EEF2K, EEF2KMT, ENO4, FAM193B, GFRA4, GRTP1, OFD1, PARG, PCSK5, PDE4A, PKD1, RRH, SCN2A, SEMA5B, SLC12A3, SPTBN5, SULT1A4, TEKT4, VPS11, VWA5B1, WDR90, XAB2, ZDHHC11

Column: 41598_2025_Article_95456.nxml-Table_4-Gene; 41598_2025_95456_MOESM1_ESM.xlsx-Supp_Table_1-Unnamed_6; 41598_2025_95456_MOESM1_ESM.xlsx-Supp_Table_2-Unnamed_6; 41598_2025_95456_MOESM1_ESM.xlsx-Supp_Table_3-Unnamed_6
Genes (42): ACSM1, B4GALNT4, CACNA1I, CANX, CATSPER1, CBLB, CNTNAP1, CTF1, DECR1, DLGAP1, DYNLT5, ECPAS, EEF2K, EEF2KMT, ENO4, FAM193B, GFRA4, GRTP1, INTS1, KIAA0513, NBPF1, NDUFB11, NOTCH1, OFD1, PARG, PCSK5, PDE4A, PKD1, PRMT8, RRH, SCN2A, SEMA5B, SLC12A3, SPTBN5, SSR2, SULT1A4, TEKT4, VPS11, VWA5B1, WDR90, XAB2, ZDHHC11

Column: 41598_2025_95456_MOESM1_ESM.xlsx-Supp_Table_4-Supplementary_Table_4_CACNA1I_CBLB_CLTB_DLGAP1_DVL3_KIAA0513_OFD1_PKD1_SLC13A3_SCN2A_and_functionally_related_genes_in_brain_tissue
Genes (60): ACTL6B, ACVR1B, ADCY1, ADCY2, ADORA1, AGRN, ALPG, AP2A2, ATN1, ATP2B2, ATP6V0C, BCAN, CACNA1I, CAMK2B, CBLB, CLTB, CSNK1D, DDR1, DLGAP1, DLGAP4, DMWD, DNAJC4, DVL3, EFNB3, EGFR, FKBP8, GNA11, GRIN1, HGS, IDS, KIAA0513, KLC1, MAP1A, MAPK8IP2, MAPK8IP3, MAZ, MINK1, MPP2, MZF1, NCOR2, NEBL, NECTIN1, NTRK3, NUMA1, OFD1, PDLIM7, PKD1, RARB, SCN2A, SHANK2, SLC13A3, SPTAN1, SYN2, TAOK2, THRA, TNK2, TRPM3, USP34, VAMP2, ZER1
